Source: Rummagene, which extracts columns of genes from supplementary tables. Genes are given as human symbols even where the study used another organism, and not in the table's order.

Genes (10): FA2H, PANK2, ATP13A2, C19orf12, CP, DCAF17, FTL, WDR45, COASY, PLA2G6
Column: bg3c00066.nxml-Table_1-Gene

Paper: PMC11191567
